Paper: PMC3926498
Gene lists read by software from the paper's tables and supplementary files (Rummagene). Names were converted to human gene symbols, whatever the organism studied; row order is not kept.

Column: ijmm-33-03-0534.nxml--Symbol
Caption: SYBR Premix Ex Taq II (Takara Bio, Inc.) and specific oligonucleotide primers (presented in **Table I**)  Primer sequencesRUNX2ALPLCOL1ASPP1IBSPBGLAPGAPDH
Genes (6): ALPL, BGLAP, GAPDH, IBSP, RUNX2, SPP1
